Gene lists read by software from the paper's tables and supplementary files (Rummagene). Names were converted to human gene symbols, whatever the organism studied; row order is not kept.

Genes (11): SFN, YWHAB, DRAM1, CDKN1A, CDKN2A, TYR, UBB, GAPDH, YWHAZ, YWHAE, PHLDA3
Column: pgen.1006665.s003.docx-0-Gene
Caption: as well as by performing a melting curve analysis. Primer sequences are provided in **S3 Table**  Primer sequences used to investigate molecular mechanisms of Sex-linked barring mutations.(DOCX)  Click here for additional data file

Paper: PMC5384658
